Paper: PMC9793579 (part 1 of 2)
Source: Rummagene, which extracts columns of genes from supplementary tables. Genes are given as human symbols even where the study used another organism, and not in the table's order.

Column: 13059_2022_2837_MOESM5_ESM.xlsx-Sheet1-Table_S4_Frequency_of_lipid-related_publications_for_the_PoPS_prioritized_genes; 13059_2022_2837_MOESM2_ESM.xlsx-Sheet1-Unnamed_22
Caption: due to incorrect gene prioritization for a small fraction of index variants. (Additional file **5**)  Additional file 5: Table S4. Frequency of lipid-related publications for the PoPS+ prioritized genes
Genes (466): FLT1 ITIH2 TET2 PCSK9 TF BACH1 PTPN11 ATXN1 KDM1A MEIS1 FKBP4 RBP4 SRRM1 LPL PDS5A CADM1 PAX8 HSD17B11 HDAC5 CYP7A1 SLC27A5 KMT2E PCSK7 ACADS HIP1R HPN HNF4A ESYT2 LGR4 FZR1 STAT3 GFI1 HERC1 CYP2B6 CSK NCOA1 VIM POM121 ABCA5 SCD P4HA1 MAP1A SORT1 PCK1 PEG3 ITSN2 ABCG1 PLK3 SEC24A TRPS1 TBC1D8 SUMO3 UGT2B4 MIF XPO1 JUND MITF WDR26 PEX6 NR2F6 CD14 CHD4 TGFB1 EIF4E DENND1A HSD17B4 KDM6B SOX17 APPL2 GAS6 CITED2 PTEN ITPR2 CCS EIF4B EPN1 GATAD2B MARK2 ANKHD1 PRKD2 HADHA CNOT12 CASP8 ZFHX3 ANK1 BTAF1 ABCG5 GCK MGST1 NECTIN2 LIPG MAP3K1 ZZEF1 RPS6KA1 TCF7L2 MSI2 CREB1 CREB3L2 TCF12 VTN GSTA1 PPARD FNIP1 NUCB1 ZNF703 GOLGA4 USP3 RELA PCK2 MSRA F2 COL18A1 TIMD4 BCL3 CUBN DENND4C SMARCD1 ZKSCAN4 NF2 CDH5 MXD4 PITPNM2 MLXIPL MACF1 CYP1A1 SERPINA1 UBE2E2 LIPA NSD1 GCLC DAB2 NR5A2 PDE3B FBRSL1 GNAI2 FADS3 LCORL PRKCE ZNF423 SLC2A2 FGFR1 MICAL3 ZFP36L2 CYP2C18 QKI FN1 MON2 LEPR TRAPPC12 APOM ATXN2L ETV5 SURF4 WWP2 IKZF1 ITGA1 DCUN1D2 ASCC2 ARID1A GSK3B ZBTB20 EEF2 UBE2C PLTP CENPP NR1H4 SGPP1 OGDH IGF1R LRP1 LMAN2 COX16 CD36 HLA-A IRF2BP2 BCL2L11 RBM39 TRPC4AP ATXN2 PLCG1 PCSK6 LIPC ATP2B1 SPRED2 ACACB ARID5B PPM1A ASXL1 CLDN15 IRF1 HMGA2 CYP26A1 GRB2 RORA SPTA1 GAB2 SUMO1 APOH CETP SPRY4 PCM1 HLX BMAL1 NPC1 PTPRC NRP1 TNPO1 BCL2 SIDT2 PRKAA2 CYP27A1 TSPYL1 HIPK1 HOXB6 HM13 PREB DGKQ ARNT GABBR1 LDLR TTC28 SDC1 ARID2 ZGPAT SYNCRIP GOSR2 TSG101 KPNB1 NR1H3 DYSF PRDM1 CUX1 CCNL1 MYO9B ELOVL6 LRBA PTPN12 NFE2L1 JMJD1C DIDO1 MIIP SETD5 ADD1 SDC4 PIK3C2A SLC12A2 JMY USP24 MYL4 NCOA2 FAM13A APOB COMT MERTK H2AX NF1 ZNFX1 PLG HP BRI3 GALNT2 SP1 FOXO3 GATA4 HNF1A COL4A2 INSR WDR6 ZMIZ1 TP53BP1 GIPC2 PRKAR2B RAD23B SOD1 AHR HK1 HSD3B7 CBX3 PPARA FCGRT INPP5A RPS6KB1 MGRN1 GBF1 TOP1 MLXIP PON1 TRIP11 CDCA2 GPAM EVI5 HBB FGFR4 ANGPTL4 LCAT MLEC TNKS2 CHD9 BRD2 H2BC5 NFIB RILP KRAS TMED5 SOX9 JAK2 PNPLA3 AMPD2 TXNDC11 CDKN1A BAD KLF13 FGB PITPNC1 LRPAP1 CYP2W1 YDJC PLAUR HMGCR LDLRAP1 WWOX PIK3R1 XRN1 PRKN SSBP3 KIT FGFR2 UBE2I KIF11 TFR2 ABCA1 HMGA1 FABP1 SLC11A2 M6PR SERPINF2 PNPLA2 AP1G1 NID2 ADCY5 UBE2R2 MTSS1 MET GNAI3 VLDLR ANGPTL3 COBLL1 MYB ACSL5 USO1 RRBP1 CEBPA SMC4 PKD1 CTSB PLA2G12B IRF2 SEC16B A1CF IGF1 APOE PABPC4 MAFB CDKN2C LPIN2 KNL1 SLC25A29 TRIB1 STAG1 PDE3A CMIP ACO1 RPL18 MGA TUBGCP6 EP300 PRPF38B FOXN3 OSGIN1 BRWD1 BPTF AFF1 ZNF652 HELLS ZFPM1 ACOX1 MTTP SNX8 ABCB4 POR CTBP2 TP53 B4GALT1 NRDC AKT1 TRAF4 DHCR24 TBC1D14 KDELR2 DNMT1 PRRC2A NFIA IGF2R ANKRD28 SLC25A37 TSC22D4 TMEM150A BAG3 SFPQ APOA1 PPARG BRCA2 EBF1 SEC31A SREBF1 PDXDC1 CPEB4 CUL4A TNKS ATP8B1 FABP4 RXRA SEC61A1 SIPA1L3 FNDC3B ZFPM2 MS4A7 IRS1 SLC67A1 TRIM27 RAB11B DDX17 ABCB11 ACTB LCA5L ALDH2 TIRAP BRCA1 SLC66A2 SKI NFKB1 NR0B2 NFAT5 RBCK1 GC PRDM16 PPP1R3B FADS1 CELF1 TLE3 ST3GAL4 SETBP1 THRB UNC5CL AFF4 MYLIP SMG6 FOXP1 VEGFA NRIP1 HTT GLYCTK ZNF292 MED1 UBXN4 SMAD3

Column: 13059_2022_2837_MOESM2_ESM.xlsx-Sheet1-Unnamed_12
Caption: S1 at 91 million genotyped and imputed genetic variants, we observed a total of **2**  Additional file 2: Table S2. Association results for the multi-ancestry index SNPs with the gene prioritization
Genes (21): GPD1 ANGPTL3 LMF1 LIPC MTTP CYP27A1 APOB LCAT LPL ABCG5 SCARB1 PCSK9 SAR1B ABCA1 LDLR GPIHBP1 LIPA CETP APOA5 APOE LDLRAP1

Column: 13059_2022_2837_MOESM2_ESM.xlsx-Sheet1-Unnamed_14
Caption: S1 at 91 million genotyped and imputed genetic variants, we observed a total of **2**  Additional file 2: Table S2. Association results for the multi-ancestry index SNPs with the gene prioritization
Genes (230): SPATA20 METTL21A SCCPDH DR1 UGT2B17 CYP2W1 METTL25B CTSB ADNP2 KCTD13 BCKDHA CSF1 ADM2 SEMA3F PNLIPRP2 RNF150 WBP4 UBE2K ZC3H12C LMAN2 ARF4 P2RX3 NKX3-1 FBRSL1 SIPA1 ZNF329 RGS12 PALM3 DNAJC13 BNC2 EEPD1 FADS1 NYNRIN NUDT2 LIPC GBF1 DNMT3B PROX2 HSPA4 HOXB6 CSNK1A1 LPAR5 GPR180 RBCK1 SORCS2 MAP3K5 CETP ACP2 CEP72 COPB1 LBH PTGER3 HELZ ADRB1 UBE2L3 HLA-DOB MPV17L2 LONRF1 FGFR4 SEC16A NDFIP1 LCAT ZFPM1 TFG PRMT6 PNMT GLYCTK HDGFL2 CYP4F12 TRIM2 MARCHF5 PTTG1IP SNX11 RBBP5 AOC1 PBX2 ST3GAL4 MRTFA IDUA POR SHROOM3 GTF2A1 BMPR2 FAM219B GALNT6 EMILIN2 RNF168 MICAL2 SCARB1 YLPM1 C10orf88 NT5DC2 LPL CDA CSNK1G3 SDCBP ZPR1 MIMS1 QSOX2 M6PR ILRUN HAX1 CLEC4M WNT9A PRKCE EPHA2 RNF157 TIPARP NFIC SH3YL1 TTC39B TMEM147 PIAS4 CRLF3 MYO15A MARK2 CEP68 XPO1 SLC33A1 PACRG AKT1 OPRL1 PELO UGT1A1 SEC61B CDK2AP1 IFI35 PXMP4 ABCA8 FOXN3 PPIF COMT PCK2 GPN1 RRBP1 TMEM163 INHBB UBALD2 NAGLU SV2A TBC1D13 RTRAF SPTY2D1 MSL2 CYP26B1 KLF14 UBASH3B MYO9A JAZF1 FAM117B PAQR9 HLA-G POLK PTPRJ AKNA NF1 CACUL1 PPA2 PYGB LIPA HCAR3 RSPO3 APOB CCND2 USP53 NSG2 CADM4 ADH4 TNKS SEC16B PEX19 DAB2 THBS3 NDN PFDN1 IGHMBP2 VMO1 PON1 ARHGEF28 GAS6 PEG3 GAB2 ASAP3 CAND2 QTGAL H2BC5 GIGYF1 TIGD6 CD36 TUBG2 VLDLR MCM6 FLACC1 CASTOR2 JMY VEGFB SNN MEGF9 KDM6B SULF2 TGDS ACVR1C SMIM24 WNT6 WDR81 DDA1 SLC16A9 SARM1 SCD SPTLC3 TCEA3 MCC SNRPC IFT46 MAFF SULT2A1 FAM13A NBEAL2 ZNF652 FABP1 GLDC ACP5 ORM2 GDF7 NRBP2 NEURL2 CYP26C1 LPAR1 TRIM59 KDM4B

Column: 13059_2022_2837_MOESM2_ESM.xlsx-Sheet1-Unnamed_17
Caption: S1 at 91 million genotyped and imputed genetic variants, we observed a total of **2**  Additional file 2: Table S2. Association results for the multi-ancestry index SNPs with the gene prioritization
Genes (902): TOB1 APPL2 KDM6B RILP ITSN2 GATAD2B OGDH AHI1 MYB ALG2 MS4A7 APOA2 FNDC3A CYP2W1 SNRNP70 SOD1 XBP1 NR0B2 ZFP91 SLC2A3 SOCS1 CUL7 CTBP2 ACOX1 RELA ZNF423 PTPRS SSH2 AKR1D1 KDM4C MEIS1 THRB ENG ACSL5 FGFR1 RFFL SFPQ C1orf35 SNX8 MTMR3 SDC4 KMT2A DCAF5 KDM1A FUOM SLC25A37 TRAPPC12 GNAI3 PNPLA6 LRP1 HMGA1 TXNDC11 SORT1 TLE3 SRSF1 CPEB4 LETMD1 C5 ABCG5 IL1B CCDC85B AFTPH MAP2K3 HERC1 CMIP MGA MDM2 AHDC1 PRDM1 JCHAIN NCOA2 BTG2 MSRA ARRB1 NECTIN2 IRF2BP2 TSG101 RPS6KB1 FNIP1 ESR1 MLEC RPS6KA1 BMAL1 MAPK3 CSNK2A1 AP1B1 TSC22D4 KLF13 LCAT SOCS3 GALNT2 HKDC1 PCSK6 VPS18 PHYH CTSB MBTPS1 SMARCA2 BCLAF1 KHK ARNT PRDM16 MAX MAP1A CD14 GIPC2 TMEM100 ETV5 PDS5A COBLL1 SMAD3 MUC20 SOAT2 TRIM27 PLCG2 FADS3 HIPK2 MYL4 FN1 SLC19A1 FOXA3 ABCA1 DND1 SIK2 GALE PPP1R10 CD74 ATP2B1 PNPLA2 PFN1 ARHGEF12 PRKCD SOX17 IRS1 CUL4A DOK4 PARVB PITPNC1 ALOX5 MYO1E SMARCD1 LGR4 DENND1A SMAD7 FGB BAG3 CREB3L2 WDR26 ANGPTL4 MYO18A GCLC SLC1A5 TRIB1 BTAF1 CDKN1C SEC61A1 EPRS1 KCNN4 CLK1 EEF1D MAPK1 MYO9B YY1 NR2F6 KLF7 FGA ZER1 CD36 SNX6 SH3GLB2 JUND IRF1 AKT1 HIPK1 ARID4B PABPC4 ZMYND8 SMARCC2 ACSS1 CAV1 UBXN4 GORASP2 EXOC3 RAB8A SMG6 DNAJC5 LSS ZFP36L2 AP1G1 RBFOX2 ABCA5 NFE2L1 LRBA SRRM1 PGF SQLE RSF1 ASXL1 TNRC6C PPP1R12B CHD8 PKDCC ERGIC1 WDR6 HM13 SBF2 HPX HSD3B7 MGST1 PRKAR1A MGAT1 UNC5CL PRRC2A SPRY4 SLC3A1 PLAUR EIF4G3 BFAR KDM5B LDLRAP1 BMP1 IRF8 DGKD PCK1 POFUT2 PCK2 ACTB BAD ABHD2 NFIL3 TFR2 EP300 PREB DPYSL2 HNF4A CHD4 ASCC2 TUBGCP6 SLC27A5 CTDP1 PDGFA UBE2C LUC7L3 ZBTB16 SLC39A1 UPF1 BAX CLPTM1L LMAN2 PDGFB RAD23B HLA-A BCL2L11 USF2 GOLGA3 GRB10 ACVR1 ANKRD12 ATXN1 COL27A1 STX5 GDF15 PTPN11 FGFR2 IGF2R ADD2 POR NR1H3 ZC3H3 MEF2D PPM1A HHEX MUC13 GNAI2 WWP2 ANKRD28 WWOX FBXW2 ATXN2L MARK3 ANP32B TRPM7 SEC24B TMEM120B PHF12 PEX6 CHD7 ELOVL6 TYMS SERP1 TNK2 CKAP4 KIAA0930 APOH MICAL3 KANK1 HMOX1 GATA4 TOMM20 CYP1A1 LIPG ACADS ADH4 MXD4 NUMB ITIH2 BRD2 FGFR4 ITPR2 MXD1 ALB DHCR24 ZFPM1 GABBR1 STRN4 FOSB NME2 SRF PRKCA FKBP4 TLR2 UVRAG CEBPA USP3 ZNF444 TRIP11 AHR MYO5A ESYT2 FOXRED1 STAT1 CENPN BBS4 ASB13 SIDT2 A1CF PABPN1 ABCG1 LRP5 KNL1 ADCY5 TRAF4 CHTF8 GPD1 ALDH2 PSME4 CERS4 FLNB TRIB3 SMG7 NFAT5 ATR HOXB6 F10 PIAS1 TRPC4AP BPTF COL15A1 BRCA1 PAN2 TTYH3 SMAD4 CDS2 RICTOR ARRDC3 CITED2 WNK1 PLXNB2 CYP2B6 HIP1R CLDN15 STAG1 ZZEF1 ADCY6 DCUN1D2 NOP53 RARA SURF4 SEC24D MLXIPL HMGA2 SYNCRIP VIL1 POM121 ATP6V1B2 H2BC12 PAK2 MTOR GPAM BRCA2 LPIN2 ATF3 RBM39 TRAM2 TOP1 ALDH8A1 TMEM150A RCOR1 CTIF SERPINA1 HDAC7 MUC19 CECR2 FOXK2 MIDN CREBBP HECTD1 RMND5A FAM13A RC3H1 PAN3 APOM AICDA DGAT1 HBB DNAJB2 CYP2R1 PLG SERPINF2 BRD4 INSIG1 PITPNM2 SMPD2 GFI1 PC TRRAP NRIP1 PEG3 GRB2 EVI5 CTBP1 SMC4 DENND4C CRAT MAP2K2 IPO4 RHOB COMT LPL EPN1 ING1 SLC25A29 ARID1A TCF12 ACAD11 XRN1 HP PDIA3 CDCA2 HDAC5 DNMT3A CASP8 AFF1 JMJD1C NCOR2 ABCB4 RXRA CBX3 ACO1 PDZK1 PPARGC1B LIPE SIPA1L3 CKS2 DLC1 KMT2E DYNC1H1 TIAL1 TMOD1 TCF7L2 TP53 GBF1 ZCCHC14 SEC24A PDXDC1 NCLN EXTL3 BACH1 DYM MGRN1 MICALL2 SKI FABP1 KIT PPARG NR5A2 PKD1 MKLN1 CSK MLXIP SLC20A1 ZFC3H1 ABCB11 NR1H4 CLTC SREBF1 HK1 PPARA PLCG1 GPC6 C8A TGFB1 NF1 PRKACA RAC2 STK11 SCAP ZNFX1 PDE4DIP ANKRD17 SOX9 ACSL1 HADHA ANG UGT2B4 ARID2 CDV3 DIDO1 HTT ATXN2 EIF4B FLT1 MON2 ABCC2 CDKN2C CXCL16 APH1A TMEM82 SPRED2 CDC42BPB ESR2 FZR1 ARIH1 YDJC ZNF217 SMIM5 EVL DDIT3 CALR ALDH1L1 TBC1D14 MAFB TSC1 B4GALT1 ANK1 UBE2E1 TRAF6 PTEN NEDD9 CMTM8 CYP7A1 MAT1A PDIA5 HSD17B4 COL4A2 FECH PEX5 RBCK1 TNKS2 GLUL ATP6V0A1 PCSK9 BTG1 SUN2 CCS MAN2B1 SHF UBC MSI2 BRI3 ALDH4A1 PPP1R9A ZNF280D ZMIZ1 GTF2IRD1 PDE3A AFP KPNB1 PTPRC H2AX CCND1 MICAL1 LRP2 PPARD DGKQ EIF3A SHLD1 DAB2 SLC67A1 GOLGA4 CREB1 PNN PIK3R1 GOSR2 ZFPM2 ZKSCAN4 SMTN REPIN1 IRF2 BCL3 CYP26A1 SRSF6 PPP1R3B VIM TET2 ANPEP ZNF467 SDC1 SLC66A2 CYP2C18 KDR NPC1 PRKD2 NFIB MAP3K1 PPP1CC CD86 UBE2E2 ENTPD5 ABR LCA5L GRN DGKZ INTS1 SUMO1 GNAO1 LIPA CXXC1 AMBP SPEN TMED5 AFF4 BRWD1 LIPC FBRSL1 SLC12A2 HMGCR INPP5A ITGA1 PLTP PRKAA2 OSGIN1 KDELR2 ZFHX3 HSD17B11 OSBPL9 FOXN3 CDK18 SSBP3 FABP4 SETBP1 CDH5 CADM1 CCNL1 COG8 UBA52 UGT2B10 IGF1R KIF11 PRKAR2B NRDC UBE2I APOA1 TBC1D8 GC TIMD4 CYP27A1 CDKN2A SOBP SLC39A14 LCORL ADD1 COX16 PLK3 IGF1 PLA2G12B ST3GAL4 H1-10 JAK2 CNOT12 RAB11B PCSK7 TIRAP CEL P4HB PIK3C2A GSE1 BCL2 FUS SP1 CHD9 CPSF7 WHRN HLX EIF4E PDE3B LRPAP1 EIF3B DDB1 TSC22D1 STAT3 TTC28 ACOX2 KRAS SEC16B EDEM1 SND1 SLC2A2 ISG20 XYLT2 FNDC3B FADS1 EPN2 APC ZNF703 GATA6 ZBTB20 USP24 BIRC6 GIMAP5 PI4KB FCGRT NFIA ECPAS ACE JMY ATP8B1 ARL6IP4 XPO1 ANKHD1 PSIP1 MED1 SERPINA6 PCM1 DDX17 SCD HNF1A PCDH1 CGNL1 FGF23 SUMO3 P4HA1 ARID5B RELB AMPD2 NCOA1 RORA NPC2 FOXC2 FOXP1 ZNF652 XRCC1 MYH9 MTF2 PAX8 TNS1 HMBOX1 APOE TF PNPLA3 MITF DYSF ZNRF1 EIF4EBP2 H2BC5 FKBP11 PON1 MIF PRKCE NCOA6 GAB2 SGPP1 AAK1 AADAC SEL1L COL18A1 EEF2 UBE2G1 RDX RAB20 GLYCTK ANGPTL3 C8B SREBF2 LEPR SSR3 SPTA1 GCK ZGPAT NID2 FOXO1 SEC31A GMEB2 PRPF38B TNFRSF14 MTSS1 NCOA3 NFKB1 CUBN MARK2 HPN TNPO1 M6PR NISCH GNA11 VTN CHKA AGT HABP2 LENG8 HSPA8 PRKN KAT6B MACF1 VEGFA SLC11A2 E2F1 FOXP4 CDKN1B MTTP NF2 ZNF532 CDKN1A TRPS1 TNKS ACTN1 PBLD CETP INSR GSTA1 RRBP1 NSD1 AGPAT2 DNMT1 BRAT1 FOXO3 EBF1 SSR1 HELLS UBR5 EXOC6B CCNL2 SHC1 SECISBP2 NUCB1 RBP4 IKZF1 PDSS2 RPL18 ENPEP NAV1 CUX1 NEDD4L ARF6 CFLAR CYP4F3 DGCR8 TPM3 SLC7A2 VLDLR IL17RA APOB MIIP GAS6 ZNF292 PPP2R1A HDLBP MAST2 H4C1 USO1 PLIN2 F2 SMOC1 UCKL1 PTPN12 MET MERTK ADH1A ACACB SETD5 EBF2 TSPYL1 ARID3A PIGT CHP1 SAFB SMAGP THRA ADAM19 NAPA TP53BP1 MYLIP UBE2R2 CENPP OGFR QKI GSK3B NRP1 CELF1 LDLR RNF125 CXXC5

Column: 13059_2022_2837_MOESM2_ESM.xlsx-Sheet1-Unnamed_18
Caption: S1 at 91 million genotyped and imputed genetic variants, we observed a total of **2**  Additional file 2: Table S2. Association results for the multi-ancestry index SNPs with the gene prioritization
Genes (1175): SDC1 PNKD TSC22D2 RER1 ADNP2 PLCE1 SLC16A9 MAPK4 ABRACL FAP LARP1B SPATA20 BAIAP2L1 ERGIC3 ESYT2 GALNT4 COL18A1 PACC1 MXD4 FOXO3 ZSWIM5 PLXNB2 AKR1C4 TRIP11 TUT7 LPAR1 GCHFR RXFP2 CREB1 RAD23B PKD1 DGAT2 NAB1 H2BC5 PLEC EBF1 SLC17A8 ZFP36L1 NUCKS1 GPR75-ASB3 CELSR2 MEOX2 GRM4 PPARA SERTAD2 SP1 OR13F1 NDC1 STAT3 SEC16A CFAP251 YLPM1 PLAUR CYP26B1 TESK2 COMT CYLC2 LMAN1L RIC8B UGT2B4 EIF4E EML3 LRBA TRAK2 BCL2 MEMO1 PEX6 SLC12A4 OIT3 PTPRJ PXK PSKH1 PPIF POC1A AKT1 TENT5C PALM2AKAP2 MCHR2 AREG C10orf88 BMPR2 CASZ1 C8orf48 LPA SPPL2A FOXD3 INPP4B LILRA3 PTPRC SEC61B DAGLB TAMM41 HMGN1 FAIM2 FUT8 OR5B3 ZDHHC24 NRIP1 PPARG TMEM175 SARM1 NFIC TRIB1 ACO1 GIMAP7 NRDC H3-3B S1PR3 TSN APOD GLTPD2 B4GALNT4 RABGAP1L PLXND1 ZDHHC18 MYO1H DEFB134 PIAS4 ZSCAN23 NF1 TDRD15 CPEB2 TMEM59L AGPAT5 GC STXBP3 SELENOM IRX5 PIK3R1 ONECUT1 CCDC77 FKBP4 IL38 SSPN C2 ARFGEF2 ERLIN1 RAD51B ID1 DNMT1 WDR43 AGPAT4 CPT1A WT1 NOSTRIN FBXW10 SNX13 APOB WNT2 NYNRIN PRMT6 CHTF8 ZNF846 REPS1 GCC2 SH2B3 FLT3 STARD3 COL6A1 L3MBTL3 HBS1L OVOL1 KBTBD8 GFI1 RMI1 KLHL31 POM121 TNFSF10 THBS3 TM6SF2 CREB3L3 ADCY9 BRD1 CUL4A PXMP4 ZNF165 NTMT1 CWF19L1 MYLIP EMSY DUSP7 SNTB1 KLHDC7A NR1I2 ATP2A1 ATG4C DNAJC16 NUFIP2 SLC17A2 BMAL1 HBP1 NUDT3 FUT2 ITPR1 JAK2 TNKS PCDH17 TPM1 IRAG1 ZNF487 P3H4 CLDN15 SETDB2 GLDC HELZ FZD2 IRF2BP1 CYP2D6 TLE3 PDE4C TSHZ2 SSBP3 EYA3 NDFIP1 NKX3-1 HK1 MYCT1 PABPC4 SNX5 VMP1 METTL25B P2RX3 ADRB1 MIMS1 CPEB4 ALPK2 SLC33A1 DPM3 NFIA MOGAT2 DOCK6 NFAT5 SYTL1 LIPG EYA2 ZNF574 KLF13 ABCB11 DDX42 IKZF3 FPR3 CCND2 EMILIN2 TCF15 TM4SF5 MARCHF1 LCORL ZZZ3 FAM13A SLC12A2 PRKCE HMGXB4 VMA12 RNF212B AOC1 BDNF ACTB MACO1 ZFP1 BRWD1 SH2B1 CDKAL1 DGKZ CETP ANGPTL4 EML1 CACNA1A FGFR1 HMGA2 FIP1L1 TNKS2 SYT10 DIXDC1 FBLN1 MIDEAS CYRIA FRS2 NFE2L3 EVI5 AKNA SH2D4A COLEC11 ERICH2 CHMP3 HLA-C PF4 USP39 QSOX2 SOX9 PATL2 TMEM70 FLT1 TOM1 WDR83 CD163 UGT1A8 RFLNA GABBR1 ZRANB3 ABCG8 FASN DGKQ PROCA1 PLD1 SLC7A10 LITAF EEIG1 NRL TRIM5 CMTM7 TULP1 HEATR5A ADH1B IGF1 ASAP3 IER3 PDGFC CAND1 MCM6 ARL15 ADGRV1 SKAP1 CHLSN SETD5 INPP5F BEND7 PTEN MBD3L1 TBC1D13 TGOLN2 PRKAG3 DNAH11 SSBP4 B4GALNT3 PPP1R13B MPPED2 NOTCH2 FAR2 APPL2 TSPAN14 RBCK1 IL10RA DOCK7 R3HDM2 ZBTB20 HIC1 PLVAP FADS2 HGFAC COG5 TRAM2 GNB1 MCC ALKBH5 H2BC11 EHBP1 COL25A1 CIBAR2 RBFOX2 RNF150 LPIN2 CYP26A1 VGLL3 PYGB BACH1 FMC1-LUC7L2 CALCRL GGNBP2 ADTRP LMF1 RAPGEF3 FBRSL1 SMC6 AURKB AKAP6 DDX46 NXPH1 EVI5L COBLL1 CLEC4M TMEM40 GRIK4 GSTA1 SLC44A1 ZMAT5 UBE2I BLMH FABP4 CDKN1A CYP7A1 SLC39A8 HBB KRT78 ANKRD17 UGT2B28 ZNF503 AFF1 HSPA4 KMT5A ZC3H4 FGB BMP7 FANCL HDHD5 GPRC5B ACACB SEC14L6 PALM3 ADH4 SOX17 NAT2 TCEA3 CTDSP2 VIM MPDZ GPCPD1 TCF12 FOXE1 MITF SNX27 TMPRSS6 MFAP3 PCSK9 TMEM106A TIMD4 SOS2 PRL UTP18 SLC67A1 POR FFAR4 CSE1L COX7A2L NR5A2 CEP72 ADD1 SLC25A17 LEPR LIPA PERM1 INSR INPP5A CNIH4 CACNA2D1 STON1-GTF2A1L KLF14 NPC1L1 FIZ1 SPRY4 HNF1A RAB10 GATA3 KLHL29 MYO5B RNF168 IGIP ZFP28 ANK1 SLC4A8 ZNF160 NEO1 TUBD1 PRKD2 HYOU1 SDR9C7 HOXB3 DNAH1 AMPD3 HPN SORL1 GABPB2 DR1 SPTLC3 UBAP1 NRXN3 POU2F2 ZNF76 ACVR1C COG2 ELF1 TMEM106B ATG16L1 CHSY3 LCAT PPP2R2A OR5M9 EPM2AIP1 CDA NFIB CNKSR1 TCF7L2 FAM187B VWC2L CCDC102A MARK2 ZNF385B QTGAL MCMBP RAB2A GPR180 SPRY1 ST13 CORO1C GSTA2 DCAF12 SLC25A29 TTC39B VPS53 TNFSF12 OPRL1 DTNB WDR81 ANXA9 UBE2D3 THRB JMY PCCB PKD2L1 SLC2A2 FOXN3 HNF4A CSNK1G3 KIT MED23 PPP5C ADCY5 FCGR2B TNFAIP8 SLC25A30 ZZEF1 DAB2 NID2 SMAD3 CTAGE1 PLSCR4 GCG SAR1A CSMD1 TMBIM6 AHR UBAP2L ASCC3 ZCCHC8 STX4 RBBP5 SH3YL1 CD163L1 DNAJC13 PLPP3 ARHGAP15 RSPO3 KMT2E ERICH4 TSPOAP1 CA8 SORCS2 ZNF644 LGR6 ZNF423 TMIGD1 PLEKHG1 MMAB SPTY2D1 QKI JAZF1 DKK3 CHD9 USP3 MAPK10 PSG3 PSORS1C1 BPTF RABEP1 THADA VCAN MGAT5 APOE RRBP1 GPIHBP1 SMIM20 BUD13 DENND4C OR8K1 KCNJ12 CREB3L2 RBM6 PPP4R1 UBE2L3 ERGIC2 BEND3 MEX3C MVB12A TFG ZMIZ1 FAM81A PTTG1IP IPPK ANKRD28 PAQR9 DLG4 KCNJ2 BAHD1 CITED2 N4BP2L1 ANO3 PTGER3 RASSF1 CEBPG CYSTM1 PNPLA3 DNAH12 KCNK3 HLA-G ZNF283 MTUS1 SLC25A19 TMPRSS11E MAP3K20 SMIM24 TERT TNS2 FRK KDSR ELAVL1 MAP3K4 PRKAR2B UGT2B15 HCAR1 SULF2 ABCG1 CENPW GIP SACS RREB1 TMEM151A HLA-DQB1 IL1RN CSNK1A1 GAS6 ADAR OSR1 KLF2 PPP2R1B CLIC4 ZBTB10 SPIC ZPR1 STMN1 GALNT6 TTC38 WDR11 MC4R ARID5B ETV5 ARSG HTT RPL31 AFF3 ZFPM2 ABHD15 CFL2 FGF21 GRB7 AZIN1 DNAH10 FAR1 NDN FRG2B PLA2G12A ASPRV1 PDIA3 CES1 FABP1 ARCN1 PCM1 FOXP1 RNF145 ITPR2 LDLR APOC1 BTNL8 IFI35 ATOSA FCGR3A TRMU CHIT1 PCK1 TET1 BACE2 SNX14 FST GLP2R SETBP1 SLC19A3 ZNF329 DMRT2 ZNF800 GNPDA2 MTTP ZFHX3 FN1 ELL TRAF3 LPAR5 ARHGAP10 NCOA2 VKORC1 SLC51A BCL2L11 PCSK5 FNDC3B CAST GTF2A1 CAND2 DSTYK MERTK C1orf52 PACRG MBNL1 ARHGEF15 PSMG1 TGFB1 GAREM1 RNF144B SGCD MUC7 HIVEP2 AGBL4 FAF1 CD300LG TRIM27 ORM1 ZC3H12C IRX6 SNX8 CSF1R ID2 SMG6 SLC25A31 USP24 SH2B2 FOXF1 SPMIP5 RRAGC RAB21 DDR1 MAP4 CACUL1 STAB1 NEDD4L C2CD2L HORMAD2 DYM NSD1 DENND1A DPYD UBE2K RIGI TRANK1 CUX2 ARID2 HARS1 CTBP2 SDC4 ZNF580 PGS1 CDPF1 RARA AUH DNAH3 PRKN CEBPA CDH1 HLA-A FTO NEGR1 GCK OPTC ZNF471 MYO9B CLDN23 MAFB LPL CD164 SLC26A2 SCCPDH OTUD7B SUN2 KIAA0319L ZFP64 DNM3 TXNDC11 MARCHF8 RASSF6 ERBB4 APOL6 KDM4B RAI1 RGS17 USP34 IDE TRPS1 FAM117B JMJD1C SURF6 COPG2 LAMC1 NIPSNAP1 CSF1 PRSS38 CAMKMT ARID1A GAB2 ARHGEF26 FUT6 WWOX USP19 CREB3L1 PPM1A RNF185 BICRA BNIP1 MYBL2 SULT2A1 ITGA1 TAOK2 ZNF664 ZNF638 SELENOI ATAT1 RNF111 GATA4 PRAG1 GALNT2 POC1B VEGFB RIT2 ABCA1 PARP6 CYB5B SPRED2 GADD45G PHC1 ATXN2 MTSS1 PLCG1 E2F3 MET APOH SCAF4 NRP1 PARP10 COMMD7 LEKR1 ZNF404 SNX11 NTSR1 DMGDH GALK2 ZNF746 PDE3A LBH ZBTB7C CEP164 PLA2G6 PDXDC1 MARCO TSEN15 PDGFD KIF13B BLID SLC12A8 FGF1 SERPINA1 ABCA8 SEMA3F TMEM147 ADAMTS3 PFDN1 NINL MSRA ERBB3 MAP2K5 SSH1 WDR72 ARHGEF28 ROR1 DCC SF3B4 IGF1R NIBAN1 NCOA1 UBE2E2 CASTOR2 FLACC1 IKZF1 MEIS1 COL4A2 SNRPG ITGAX CNIH3 HLA-DRA ARF4 CUX1 CYTL1 IRF8 MSL2 ATF1 OAS3 SLC25A37 GIGYF1 KCNK17 TET2 CD40 CCDC9B SLC30A10 BRI3 CCDC63 GCKR IRF2BP2 LIMS1 ZNF703 B4GALT1 KLF15 SEC16B DET1 ATP6V0A1 PRKAG1 ADAM15 FGFR4 ZNHIT3 DLK1 MBL2 DCP2 ARHGEF19 TRIM31 IQGAP2 MMP26 FAM76B LIN54 THOP1 MPZL3 CDH5 LRRK2 OR5AK2 ITIH3 PLTP APOL3 SIPA1 FARP2 LYZ RCN3 CNTNAP4 PRDM16 OR56B4 GTPBP1 PEMT TNFSF13B PLA2G12B RETREG3 WDR20 VPS13C AXL TNPO1 ITGB6 MAP1A RNF157 CADPS DPP3 CLEC14A AKIRIN1 PFDN2 VPS13D DTX3L RANBP17 MBTD1 KRAS ASGR1 PDE3B C2orf42 RBMS2 CYP4F12 ETNK1 HERPUD2 PCIF1 PKN3 ZNF648 ABCB4 TF C4orf17 SLC9B1 RPS6KA4 ATP8B1 KCNAB1 SETD1A GBF1 VASP UAP1L1 HERC1 UQCC5 TXNL4B CTSB LINGO2 CD36 HLA-B TOP1 MOB1B PEPD IRS2 ZIM2 EMP1 LONRF1 PPP6R2 PCSK6 TGDS MON2 AKAP1 MGST1 TP53 BANP HAX1 CXCR4 GRAMD1A PLIN1 PRR5L HLF BICRAL HLA-DQA1 STAT5B LZTS1 USO1 IGF2R PNPLA2 ANKRD34A XPO1 PTPN3 UBALD2 MAP3K6 VLDLR XRN1 KPNB1 NDRG2 ADPGK RSBN1L SECISBP2L CPS1 NUCB2 ZFPM1 NUFIP1 MRTFB LYPD5 CADM1 MGRN1 TPRA1 MUC2 CCDC170 GCOM1 ITCH EGF UBASH3B ARNT GPAM RTRAF ATXN1 STAG1 COX6A1 NR1H3 ZBTB41 STX1B DAB1 UBE3B GOSR2 ILRUN G0S2 CDCA2 CHD4 MYEOV ZNF169 LY96 PTBP1 ZNF136 ACOXL CMIP EFNA1 SHROOM3 RXRA LAMB1 KAT5 AVPR1A ALDH1A2 POC5 MS4A6E PID1 EHBP1L1 PAX1 MAP3K5 MICAL3 IRS1 CMTM6 CEP68 SLCO1B1 EEPD1 HMGB1 FBXL17 IRF2 EPGN SIPA1L3 UNC5CL INHBA MLXIPL STK38 LASP1 ANP32B RPH3A PLK2 SGPP1 BTD BTC CHEK2 AMFR ZIC4 PROX2 TMPRSS5 HIPK1 STARD3NL FCGRT VEGFA ST3GAL4 ASAH2B TRIM2 G3BP2 CCND3 KCNU1 CPLX3 PRDM1 SOX7 BNC2 SCARB1 SBNO1 SNX10 ABCA6 SESN1 YTHDF3 KLF12 BCAS1 HDGFL2 ARMC2 DMTN SYNJ2BP RASIP1 DUSP6 INSIG2 SMC2 RBPJ MAPK8IP1 HMGCR SCAF11 CARMIL1 PON1 PHF11 ZHX3 PSG9 MEGF9 TRIM29 NBEAL2 THOC1 NPEPPS MAF SBNO2 SPTA1 GSTM5 NPC1 TYRO3 BMF DIP2B

Column: 13059_2022_2837_MOESM2_ESM.xlsx-Sheet1-Unnamed_19
Caption: S1 at 91 million genotyped and imputed genetic variants, we observed a total of **2**  Additional file 2: Table S2. Association results for the multi-ancestry index SNPs with the gene prioritization
Genes (473): SGTA TCF7L2 PCK1 AZIN1 SLC17A8 RASIP1 COPS2 PLD1 DENND4C LHCGR MET IQGAP2 NF2 CD164 TXNDC11 MTUS1 LIPG IFI30 FN1 IRF2BP1 HMGCR WASHC4 SLC67A1 TCF15 UBE2L3 SBNO2 PLXND1 PLIN4 MITF EEPD1 TENT5C FLT1 FOXP1 FAM47E TIMD4 M6PR KPNA4 HDAC7 TMEM150A TBC1D8 CDK2AP2 DUSP6 GSTT1 MCM2 LIPC ACMSD ABCG8 PTBP1 GPIHBP1 AMPD3 PNLIPRP2 NSD1 MGRN1 CCND2 PIK3R1 EHBP1L1 ZNF664 PLPP3 GOLGA4 MTTP RRBP1 GATA6 TSC22D2 MYO9B LRBA MARCO CEBPG CD163 PHETA1 GATA4 BCL10 LAMC1 FRS2 SPTA1 ANGPTL4 RAI1 SLC2A2 TOM1 PDE3A FBXL17 ANXA9 TCF12 ZFP1 ZC3H12C KDM5A TNPO1 MON2 USP40 APOH SKAP1 ASAP3 CACUL1 TF NPC1L1 CREB1 FUT3 ATP8B1 ZFPM2 KCNN4 ZNF148 EML4 APOA5 AVPR1A SHROOM3 SNX13 LY96 NPC1 GAS6 UBALD2 FLACC1 MISO1 AFF1 TP53 POC1B THADA TTC39B CAND1 PIAS4 CYTL1 PGS1 FEV BCL2 AKAP1 LPL IGF2R ABCG1 NFIB ARL15 TSHZ2 SEC31A UTP18 SULT2A1 KLF4 CHIT1 APOL3 NR1I2 LAMP1 OSGIN1 KRAS BST2 NR5A2 ADD1 YY1 BEND3 SCCPDH WDR20 ELL DHX36 ADGRF3 MEIS1 BNC2 EFNA1 HIPK1 TRPS1 USP3 PDGFC PLS1 CUX1 MERTK SPTLC3 L3MBTL3 GATA3 ABCB11 RNF2 CSF1 HNF1A APOB CCDC102A TMPRSS6 REPS1 SULF2 DDA1 FNDC3B SPTY2D1 ITSN2 ABCA8 TPM1 ADNP2 STAT3 NFIC MLXIPL CEP120 SETD5 RREB1 ABCA1 UBE2D3 CITED2 CYP4F12 CETP AHR VIM HMGA2 ANP32B THRB LUC7L2 APMAP PPP4R1 PPM1A BMF MARCHF8 SSR3 LIMS1 ZFP64 MTARC1 CUZD1 NFIA ABCA6 PID1 ZFPM1 BRI3 GPR146 ONECUT1 NUFIP1 CDKAL1 IKZF1 MIDEAS CHD9 MGA RXRA RRAGC PNPLA3 ZFP36L1 PKP2 BANP AKT1 ZBTB20 MBTD1 IL1RN ZNF746 UNC5CL EMSY HPD GCA CLIC4 ACO1 GPAM SYNCRIP SGCG FST SLCO1B1 TRAF3 UBAP2L CYP26A1 SSH1 GCLC HYOU1 CMIP GLI2 EMP1 PAN3 ALOX5 FPR3 GALNT6 PPP5C USP28 UTP15 ADH1B NYNRIN PCSK6 ZBTB10 NID2 SSBP3 MAF ELF1 ARHGAP10 PON1 RNF144B MTSS1 ADAR SKI ACACB AKIRIN1 DLK1 HSPA4 IRS1 CTBP2 CES5A RAB21 RBPJ COL18A1 CNKSR1 FCGR2B SOX7 PTPN3 BCL2L11 ZNF423 VLDLR FCGRT GTF2A1 PDGFD LITAF WDR43 PLK2 USO1 USP35 VEGFA ADTRP TRIB1 CREB3L3 SOX4 EPHA2 SGK2 HPN MPDZ HTT UAP1L1 SNTB1 KCNJ2 MUC2 EYA3 ARCN1 ATOSA HLF NUCKS1 MEOX2 CEP68 VCAN ACTB PPP2R5A MAP3K5 TSPAN14 ZNF638 LEPR TNFAIP8 NUFIP2 ZMIZ1 PPP6R2 LAMB1 RAB10 THNSL2 PRL PLAUR ST3GAL4 PLA2G12B PTGER3 COBLL1 MBL2 UBAP1 SESN1 MBNL1 FRK MAP3K4 IRF1 FOXN3 PELO INSIG2 EFCAB12 DNMT3A NAT2 ST13 VASP EPS8L3 RNF145 NRP1 CPS1 POLN ZMYM4 CDKN1A AKNA SDC1 HELZ ZNF652 CXCR4 MYLIP EVI2B EMILIN2 SBSN ORM1 DAB2 CLEC4M S1PR2 FKBP4 FBXW2 ZNF644 CCND1 TET2 PXMP4 PCSK9 BMAL1 PEPD UBE2I HCAR1 ORM2 HDHD5 ZNF487 LIPA SRD5A2 FABP4 SERTAD2 CYP7A1 WDR26 ARHGAP15 TRIM5 ZC3H4 IKZF3 ADCY9 BPTF GLUL FCHO2 SLC39A8 KLF15 MAP3K1 COPG2 GALNT2 INSR HNF4A PROX2 SLC22A4 SPIC PPARG AGT TMBIM1 SYNJ2BP LPIN2 PLCE1 INHBC TMEM40 SETBP1 NRIP1 PTPN12 MAFB MAFF CCND3 FGFR4 PNPLA2 PCCB CTDSPL2 SLC19A3 ID2 FAM13A TSC2 MAP2K5 GSTA1 PAQR9 ADRB1 RBCK1 COLEC11 CPEB4 SLC33A1 GADD45G TTC28 KRT78 LRMDA KDM4B LGR6 NCOA2 SMIM24 SLC3A1 SMC6 HK1 MFAP3 LASP1 KCNK3 ITPR2 B4GALT1 GCHFR ASCC3 COMT TM4SF5 KMT2E SMAD3 SDC4 XRN1 INSIG1 EEIG1 CYP2A6 TNKS2 IGF2BP1 LDLR HGFAC PRDM1 SCARB1 ARID5B

Column: 13059_2022_2837_MOESM2_ESM.xlsx-Sheet1-Unnamed_21
Caption: S1 at 91 million genotyped and imputed genetic variants, we observed a total of **2**  Additional file 2: Table S2. Association results for the multi-ancestry index SNPs with the gene prioritization
Genes (274): TMC6 SLC27A5 LPIN2 CISD2 TNFAIP1 NUBPL BAHD1 DEGS1 TRIM13 PPARG AGPAT4 PEX26 PTGDR2 ASPM PCSK5 CEACAM16 LIMA1 ARHGEF38 SLCO2A1 SLCO1B3 PDPR LPL ATXN10 THRB KLF12 HBS1L CCL23 CIDEC NSF PCSK2 NPL LRRC3 LCLAT1 ACER1 CHMP7 ZC3H11B TMEM100 VPS51 BATF3 SCIMP IRS2 FAR1 PDIA4 AGPAT2 SOD2 BNIP2 ACTB NQO1 LRRK2 NR5A2 ABCC4 NR1H3 KLF15 ACER3 INSR AGO3 PRKG1 BBS4 KPNA1 AP4E1 CCDC18 GPR146 ARRDC3 OSBPL11 SOX17 ABCA12 APC WNT1 UNC5CL FABP1 ENAM IL13 NR0B2 GNAO1 PLCG2 DDHD2 PCK1 ASAH1 TUBG1 SERTAD3 DCUN1D3 CDKN1B CD36 TMEM167A CRB2 CYBA RAB3IP LRRK1 PTGIR ESR1 SESN2 CAV1 PTGIS SRA1 CYB561 HFE DHRS7C MLXIP ACSS1 ANKRD12 CXCL9 ABCB4 HSD17B4 IRS1 OTUD7B FAM117B ACADL CERS4 EPX BHMT EPGN AKT1 MAPK10 ABHD13 CFTR ASPA LGI3 ITGA2 RASA3 TRIM39 PMCH CTAGE9 MTOR CDKN1A CDKAL1 DUSP1 EFTUD2 HELLS ZC3H11A RASAL2 TMPRSS6 ATAD3A PEX10 METTL16 C5AR1 TNKS CCL20 CYP4F2 KLHL8 BRD7 CPEB4 PEX7 EFR3B SNF8 ASIP FAR2 MGLL RGS16 LDLR TSHR NEGR1 NR1H4 LPAR3 NKG7 DUSP3 SMOC1 PPP1R3C MC4R KIAA1549 TNIK SMPD1 ARVCF PLA2G10 FOXO1 FRRS1L TPCN2 ALOX5 ACAN FAM13A YDJC POR INSIG1 LRBA NIPAL4 KPNA2 CEBPA BHLHE40 SOAT2 HSPB3 KDM5B CBX6 RAPGEF3 CRISPLD2 LYPD3 DHRS2 TM9SF4 FUCA1 WWOX DGKI SSTR1 TLR2 ANO6 DBN1 ZNF664 PPARGC1B DIO1 GOLGA7 IRF8 SLC5A7 NCOA3 ZFYVE28 SC5D MAP3K1 KIT NPC1 PUS10 SAG ATP11A HKDC1 C2CD5 TEX261 PAOX ASXL1 APOB UMOD DBI AMPD2 NFIL3 FABP2 FNDC7 RXFP2 SLC52A3 VMP1 ANGPTL3 LEPR ABCA1 PLSCR1 OR52H1 ACACB SERTAD2 CYP11A1 GALNT2 PRKAA2 ENTPD5 GNA11 RSBN1 PHF11 MBTPS1 MAPK8IP1 ATXN2 ALOX5AP SETBP1 NPHP3 SLC51A CTAGE1 SMC6 VLDLR USP47 MAPDA ACMSD ANXA11 ESR2 PLA2G2D PZP PRKAR2B DGAT1 ZNF32 SLC3A1 COL18A1 SMPD3 USP3 TFAP4 ABCA8 DYM PPP1CC MMP11 HMX3 CHD8 MIA2 MBD1 PIK3R1 TRPC1 LNPEP CNOT3
